Paper: PMC9463757
Source: Rummagene, which extracts columns of genes from supplementary tables. Genes are given as human symbols even where the study used another organism, and not in the table's order.

Column: 13023_2022_2508_MOESM2_ESM.docx-0-Gene
Caption: compiled a chILD gene panel following a systematic review of the literature (Additional file **2**)  Additional file 2. Table S2. chILDRANZ gene panel (see PanelApp Australia Childhood Interstitial Lung Disease V1; gene panel has been subsequently curated and updated to V2). Gene panel was compiled following a systemic review of the literature using an exhaustive query conducted in PubMed using the following terms: ‘Interstitial lung disease’[All Fields] AND ‘paediatric’ [All Fields] OR ‘child’ [All Fields] AND (‘genes’[MeSH Terms] OR ‘gene’[All Fields]) AND ‘genetics’[All Fields] OR ‘genetics’[MeSH Terms]). Genes associated with chILD were manually curated and validated through published literature
Genes (70): ABCA3, KCNK3, SFTPC, GDNF, PGM3, RET, CAV1, STRA6, ENG, SFTPB, CCDC40, DNAI2, RSPH9, DNAAF3, FBLN5, GATA2, RSPH4A, CSF2RA, FGFR2, DNAAF1, CSF2RB, HPS6, ACVRL1, ASCL1, DOCK8, AP3B1, BMPR2, HPS1, MARS1, RPGR, CCDC39, FOXC2, DNAAF6, OAS1, PHOX2B, SCNN1A, DNAH5, SFTPA1, COPA, TINF2, CFTR, ELN, FGF10, SCNN1B, LRBA, ITGA3, SMAD9, EDN3, DNAL1, STAT1, RSPH1, LTBP4, HPS4, FOXF1, CCBE1, CARD11, SOX18, DNAI1, NKX2-1, ZNF341, FOXP1, NF1, HRAS, TBX4, DNAAF2, SLC7A7, FLNA, FAT4, FBN1, DNAH11
